Paper: PMC2936325
Gene lists read by software from the paper's tables and supplementary files (Rummagene). Names were converted to human gene symbols, whatever the organism studied; row order is not kept.

Column: 1471-2407-10-435.nxml--Unnamed_0
Caption: The expression of VEGF-A, bFGF, TGF-β, MCP-**1**  Expression and distribution of angiogenic molecules in HCC tissue arraysVEGF-AbFGFTGF-βMCP-1TSP-1MMP-9TIMP-1TIMP-2EndostatinCOX-2NOS-2
Genes (6): MMP9 PTGS2 CCL2 TIMP1 THBS1 NANOS2
